Paper: PMC11011165
Source: Rummagene, which extracts columns of genes from supplementary tables. Genes are given as human symbols even where the study used another organism, and not in the table's order.

Column: cancers-16-01387.nxml-Table_2-Gene
Genes (23): VIM STAT1 BATF CREM VEGFA STAT2 MYC MMP9 CCND1 MMP2 AKT1 IKZF2 STAT3 IL10 CDKN2C FOSL2 SMAD7 RBPJ BCL6 IL6 TWIST1 CCL5 CXCL10

Column: cancers-16-01387.nxml-Table_3-Gene
Genes (18): SGK1 CISH RO60 SOCS1 BCL2 SOCS2 PIM1 BCL2L1 PIM2 SLC22A5 ARNT MBP MYC C3AR1 DUSP5 SRP9 GTF2H5 DUSP1
